Source: Rummagene, which extracts columns of genes from supplementary tables. Genes are given as human symbols even where the study used another organism, and not in the table's order.

Genes (11): APC, HRAS, SMAD4, TP53, BRAF, NRAS, PIK3CA, PTEN, FBXW7, AKT1, KRAS
Column: ijms-18-01441.nxml--Gene
Caption: As shown in Figure 2 and **Table 2**  Number and frequency of molecular alterations in different age groups of CRC patientsCase No/%APCP53KRASNRASHRASFBXW7PIK3CAAKT1PTENTGFbRSMAD4BRAFMSI-high

Paper: PMC5535932
